Paper: PMC12085847
Source: Rummagene, which extracts columns of genes from supplementary tables. Genes are given as human symbols even where the study used another organism, and not in the table's order.

Column: 12935_2025_3822_MOESM1_ESM.xlsx-Sheet1-Supplementary_Table_1
Genes (12): SNAI1, ZEB1, VIM, ZEB2, FN1, SNAI2, TWIST1, SMAD7, CDH2, CDH1, TWIST2, OTUD3
